Paper: PMC5862273
Source: Rummagene, which extracts columns of genes from supplementary tables. Genes are given as human symbols even where the study used another organism, and not in the table's order.

Column: bgx074_suppl_renault_telomeres_supplementary_table1.docx-0-Gene
Caption: Click here for additional data file
Genes (6): BCL2L1, RTEL1, ACYP2, TERT, NAF1, ZNF311
